Paper: PMC13717228
Gene lists read by software from the paper's tables and supplementary files (Rummagene). Names were converted to human gene symbols, whatever the organism studied; row order is not kept.

Column: v1.xml-TABLE_2-Gene_name
Genes (48): ERBB2, CHEK1, CCNA2, ESR1, MMP2, TLR4, JAK2, AR, PARP1, MAPK1, EGFR, CDK1, ITGB1, HSP90AB1, GSK3B, APP, HDAC1, CDK2, MAPT, MDM2, CASP3, MMP9, CCND1, BCL2L1, PTPN11, PPARG, CCNB1, EP300, IL6, MAPK14, MTOR, PIK3CA, SRC, MAPK3, PTGS2, TNF, BCL2, KIT, ABL1, IGF1R, AKT1, HSP90AA1, STAT3, JUN, HIF1A, PIK3R1, GAPDH, CDK4
